Paper: PMC10801876
Gene lists read by software from the paper's tables and supplementary files (Rummagene). Names were converted to human gene symbols, whatever the organism studied; row order is not kept.

Column: pnas.2318995121.sd02.xlsx-Sheet1-Unnamed_1
Genes (13): ENAM TNIP1 CNOT6 ANXA6 RUFY3 JCHAIN CNOT6L ANXA5 RASSF6 SDAD1 MTHFD2L TNIP3 NUP54

Column: pnas.2318995121.sd03.xlsx-Sheet1-Structure_of_4-exon_genes_in_the_human_secretome; pnas.2318995121.sd03.xlsx-Sheet1-Unnamed_1
Genes (163): AGT CXCL14 SERPINA7 WNT6 LEFTY2 SERPIND1 DKK3 OTOL1 TAC4 SERPINA6 IGFBPL1 CYTL1 IGFBP1 WNT1 MASP2 LGALS3BP WFDC5 PLA2G2C WNT3A WNT5B CALCB PRB1 PLA2G2E NENF HAPLN1 CCL14 IL22RA2 SERPINA4 WNT10B TAC3 IGFL3 LYZL4 LY96 DMP1 PATE2 CXCL2 CAMP FOLR3 SERPINA12 VSTM2L HTN3 PRR27 MZB1 DPT CXCL12 GHRH RSPO4 CXCL13 GLTPD2 LYZ CCL20 CST7 CXCL11 PRR4 OSTN TWSG1 ALKAL1 C1QTNF7 CCN4 CXCL3 ANGPTL1 CXCL9 SPACA5B EPYC CXCL10 PLA2G12A PATE1 HP CLEC18C CXCL8 DKK4 TAFA1 SFTPA2 KLK12 OTOR SPINK1 BGN KLK3 SPINK5 MIA IFNL4 IGF1 IFNG SPINK2 LYPD6 CREG1 CCL21 CGA MBL2 PLA2G12B IGFBP4 GZMH GH2 LALBA CXCL5 SLPI IGFL1 TFF2 NTS WNT9A CCN5 CCL19 SPACA5 TAFA3 PLA2G2D HTN1 KAZALD1 MANF ACR PROK2 PRSS33 MMP10 SERPINA11 IGFBP7 LRCOL1 PIP HGF PRL BGLAP CSF3 DSPP CSF2 IL23A IL21 SPINK6 CLPSL2 RBP3 SCT MLN CXCL6 IL13 RARRES2 PNLIPRP1 SPINK14 PTN CLEC11A SCG5 EMILIN3 STATH UCMA GPX6 PLA2G10 IL2 MDK IL4 JCHAIN CXCL17 CXCL1 AOC1 VSTM2A PSG5 APOE ADCYAP1 C1QTNF9B SFTPA1 BPIFB1 DKK1 CCL23 CREG2 LEFTY1 PRB4 SERPINA5 ACRV1
